Paper: PMC9747955
Gene lists read by software from the paper's tables and supplementary files (Rummagene). Names were converted to human gene symbols, whatever the organism studied; row order is not kept.

Column: 41598_2022_Article_25809.nxml--Unnamed_0
Caption: than half of patients sustained a complete spinal cord injury (ASIA A, Table 2). C3–C**4**  Location and severity of traumatic spinal cord injury (TSCI)C1C2C3C4C5C6C7T2T3T4Total
Genes (8): C2 C3 C4A C5 C6 C7 CD4 SLC25A5
